Paper: PMC11536859
Gene lists read by software from the paper's tables and supplementary files (Rummagene). Names were converted to human gene symbols, whatever the organism studied; row order is not kept.

Column: 13148_2024_Article_1766.nxml-Table_1-Cancer_type_Panel
Genes (6): ABLIM1, EFNB2, FBN2, HOXC4, HYCC1, OSMR

Column: 13148_2024_1766_MOESM1_ESM.xlsx-Table_S1-Unnamed_2; 13148_2024_1766_MOESM1_ESM.xlsx-Table_S4-Unnamed_1; 13148_2024_1766_MOESM1_ESM.xlsx-Table_S6-Unnamed_1; 13148_2024_1766_MOESM1_ESM.xlsx-Table_S7-Unnamed_1
Genes (6): ABLIM1, EFNB2, HOXC4, OSMR, RNF125, RNF135
